Source: Rummagene, which extracts columns of genes from supplementary tables. Genes are given as human symbols even where the study used another organism, and not in the table's order.

Genes (16): XDH, JAK1, PRPF31, GDF10, LPL, LCN2, PAPLN, MYOF, STAT6, WIPF1, MAP3K14, FAM78B, LALBA, FSCN1, CD4, HSPA9
Column: fgene-11-00472.nxml--Gene
Caption: United States. PCR primers for the above genes were then designed using primer 5.0 (**Table 1**)  PCR primers used for RT-qPCRLALBASTAT5aHSPA9JAK1XDHLPLFAM78BLCN2WIPF1PAPLNGDF10MYOFFSCN1STAT6CD4MAP3K14IgAIgGPRPF31CUL11

Paper: PMC7253648
